Paper: PMC9164575 (part 6 of 7)
Gene lists read by software from the paper's tables and supplementary files (Rummagene). Names were converted to human gene symbols, whatever the organism studied; row order is not kept.

Column: 13045_2022_1291_MOESM15_ESM.xlsx-Table_S3B-Unnamed_5
Genes (2483): LRRC40, KANK1, DNAJC7, RBM15, EIF4A2, HNRNPLL, FAT1, RECQL, HACL1, DYNLRB1, VAV2, PLA2G15, FAM91A1, SLC12A7, KPNA6, CDK5, MARCKSL1, UTP15, EFCAB14, NENF, AFAP1L2, NSUN2, TPM3, TTI2, FAM234A, TIMCC, DSC2, QKI, CCDC97, STAG1, GLT8D1, CERS2, ARK2N, SLC35A2, RAB2B, RRP12, S100A13, CDH3, TRAPPC11, RPRD1B, PPP1R14B, BYSL, MECOM, BABAM1, PFDN6, TOR1A, NPL, WDFY3, RBM15B, SLC35B2, CACUL1, MTA3, GBA1, TBCD, TRIT1, MAP4K5, ABCD1, HMGB2, LPGAT1, RRM2B, CDKN2A, SUMF2, WASHC4, RBBP6, ARHGAP23, DNPH1, GLA, NOC3L, ATG2B, BUD23, EIF2B1, SPG11, ARHGEF11, ISYNA1, AARS1, TXNDC9, MIF, TELO2, DCAF7, PSME3, ACTBL2, BEND3, ABCF1, PDXK, CPSF4, GRHL3, AACS, TIMM13, MANBA, ARGLU1, ESRRA, KLC3, ANKRD28, ALG3, KHDRBS1, AHNAK2, HCCS, TRAPPC8, EIF1AD, DOK3, CHMP4A, TRIM65, SCYL3, PDLIM7, LIG3, DIMT1, PIGO, PDLIM3, DDX52, ITCH, POMGNT1, NECTIN2, MTG1, ZNF622, GK, RAB3IP, TMF1, PQBP1, USP3, LSG1, INTS8, YIF1B, GLB1, IPO9, MGAT2, EXOSC2, FHIP1B, TMEM109, RBM19, AKAP8L, DHX36, SMC5, DOK2, WBP11, USP8, OSBPL8, CBX8, KNTC1, TTI1, COMMD5, PPIG, ERLEC1, SSU72, DNTTIP1, DOCK6, ALDH3A1, IGBP1, IPO13, NCDN, CCNL1, CD276, SMG8, TMEM165, GALC, EIF5B, NCEH1, RPL7L1, PCBP1, LSS, SHKBP1, USP39, TRAPPC9, MED27, POLR1B, EDC3, IKBKG, FAM50A, CPM, AIP, CD109, COMTD1, CPT1A, C1orf35, IGF2BP3, MACF1, FAP, CALD1, GGH, RAB34, PSMA2, PLOD1, CELF1, SEPHS1, PABPC1, FUS, HELLS, STRN4, CHMP5, ITGB5, IRF2BP2, KDM1B, VTI1A, PRKCI, POGZ, SCAF8, FAF1, POLG, CRK, CDC42, MAEA, BLOC1S3, ZCCHC8, IRAK4, NBEAL2, MTMR6, NNMT, PON2, FILIP1L, CISD2, PFKP, UTP20, FBLN2, PATZ1, DHPS, NUDT1, LTBP2, NUDCD1, SQLE, ZNFX1, METTL13, MED12, HELZ2, PEA15, LZIC, EPCAM, MICAL2, DDX3Y, COMMD4, ABCB10, NSD3, BPTF, TCEA1, TMSB4X, DNAJC16, PRMT3, EIF4G3, NUFIP2, ARVCF, TASOR, ADA, DLGAP4, TRADD, NRDC, TRMT1, MGAT1, HDAC2, RNF40, RHEB, NPM3, STAT1, RPF1, PPP4R3A, KIF3A, MCM6, SMARCC2, HNRNPF, SETDB1, SEMA3C, SORBS3, SPAST, EMC10, ZNF706, STK3, ABRAXAS2, LARP4B, HNRNPK, SMARCD2, RAPGEF6, DR1, MFF, TEX10, MZT1, FABP3, ALKBH5, ANAPC1, APLP2, KIF5B, MRPL3, AGPAT5, PRPF4, VPS45, MAP4K4, ISG15, IQSEC1, NOC2L, AASDHPPT, YWHAH, RPAP3, BORCS6, VRK1, UBA2, TERF2IP, UTP18, ARF4, TNS3, MPHOSPH10, TTC19, MICAL1, ARF5, TSPYL5, MRPS16, PRRC2B, DDX27, PDXP, NMT1, ASCC3, DNAJC10, MYEF2, RPS19BP1, ABCF3, PGP, SGF29, FBXO7, SMG7, USP10, WDR3, IPO5, LMCD1, PC, RPL28, CTDSPL2, ESF1, UPF2, LACTB2, PHIP, TMPPE, KIF22, DAP, TUBGCP3, MRTFB, GTF3C2, DPH2, CLEC11A, ACAA2, DUS3L, FXR1, MAP3K7, FN1, CHUK, SMYD5, IRF5, DDX18, NCAPH, HEATR5B, RBBP8NL, HTT, AGRN, HYOU1, AKAP1, SYF2, SPECC1, POLE3, PABPC4, NECAP2, NOP53, RCOR1, WARS1, YWHAQ, SLC12A2, PAPOLA, EPHA2, BAG2, NAA30, CKAP4, OSBPL9, GNE, LRCH3, QRICH1, CARD19, RBBP9, SLC25A22, GTF3C3, UBL7, RPLP1, ORC4, LTN1, MEAF6, GNG5, PPIE, CUL2, DIDO1, TDRKH, C12orf57, DFFB, DCUN1D1, NT5DC2, DERL1, RFX5, PAIP1, RABL3, DICER1, PHC2, SBNO1, IPO7, MRPS12, ARFGAP1, MID1, WAPL, IFT25, DAG1, ERC1, THY1, FLNA, LGALS3BP, BID, HAX1, MTMR12, RNF2, PIK3R4, XTBD1, MORC3, HMGN1, EXT2, KATNA1, FTSJ3, SMUG1, TOR3A, BRD1, TOMM22, RANBP10, TM7SF2, GTF2I, MRPS15, HINT1, MED24, PRPF38B, NAA15, TANC2, TBC1D10A, SAP130, SPG21, PLPBP, UBQLN1, VAPB, DNAJC2, FADD, PPIC, TFB1M, AKAP17A, ELF1, CBL, SLC39A11, INTS1, GEMIN5, BNIP2, NOP16, STK4, UBE2O, ZC3H11A, EXOSC7, CSPG4, SUZ12, ARHGEF1, CLIP1, CASC3, RPL18, HNRNPA0, VBP1, CPSF2, DNAJC17, IL4I1, SMPDL3B, EARS2, CDK12, USP19, G3BP2, WNK1, RPS3A, PTPN2, ERBB2, ORC5, RPLP0, UBR5, ZFYVE19, GTPBP10, PHKA1, TXNDC12, LDHA, PIN1, FGD4, DBN1, GORASP2, TMED10, LGALSL, CHMP7, SART1, ARMH3, RPLP2, SERPINH1, CASP7, UBE2T, NAGA, BRD4, GSTM4, PRIM1, PELO, SMARCD1, THOP1, PACSIN3, ZNF326, PIGU, NCF2, PTGES3, HSPA4L, GCA, ASCC1, MCAT, PBXIP1, AP5B1, PHRF1, PRG2, NDRG1, PLOD3, NGLY1, RUFY2, INPP4A, DHX40, WDR75, ADNP, GOPC, FAM3D, PM20D2, SIPA1, TMCO1, BCCIP, AUP1, ABHD10, THOC6, INTS13, DGKQ, GTF2A1, PTPN1, STX17, NEU1, CTPS1, PRRC1, CANX, TOP2B, ZC3HAV1L, CEACAM6, MED21, UTP25, XPOT, NOL10, VAMP7, USP28, GNS, GATAD2B, TFCP2, ZNF512B, CEP170, ATG4B, OXCT1, OSBPL2, EIF2B5, DNM1, WRNIP1, ERAL1, SMPD4, SYTL4, BCAS2, MRPS26, YME1L1, RSRC1, PPIP5K2, TNFRSF21, UAP1L1, BLOC1S1, LSM12, XPO1, MAP2K6, RRP8, IRGQ, SCAF4, PIK3R2, MRPL18, THOC7, PIK3C3, PRKCA, TIPRL, SETMAR, RIMOC1, ATP6AP2, SAP30BP, FNDC3A, ZYG11B, MYDGF, PIEZO1, FDPS, INIP, PRPF19, PHACTR4, MEPCE, MEA1, TTC39C, SCAP, RAB21, SRM, TAF7, CWC22, PLCG1, ATAD2B, UBE2H, DDX21, MTFMT, FUCA2, HSPD1, KLHL22, UBE2L3, COL12A1, CTU2, CEACAM1, TRIM38, ZNF384, ALKBH4, MANF, CTHRC1, AFAP1, AHSA1, ILK, ARSA, TBCEL, SMAD4, WDR46, SGSH, CXXC1, PCM1, DHRS11, TP53BP2, NEK7, APP, SPAG9, BRD2, WDR6, BAZ1A, PGPEP1, FBXO21, RASSF2, HSPA8, ARIH2, USP48, TAB1, ADRM1, UXT, HSPBP1, PCIF1, BZW2, RPS6KB1, PRCC, PKN1, STAU2, TBCA, XPO6, MED17, PBRM1, BAIAP2L1, TIMP1, COG8, ARL2BP, DDX5, CRADD, SLC4A1AP, SLC35E1, MFGE8, QSOX1, UPF1, HIRA, GCN1, NOP2, NUP214, TOX4, TRMT6, TOP3B, MYL6B, CSTF2, OGA, EZH2, RPRD2, HIF1AN, METTL1, DOHH, PAN2, PNPT1, CDCP1, EIF4E2, CLIC4, DCAF11, MAN1B1, CCDC12, PBDC1, CLIC1, HEXIM1, VWA1, DAPK1, KIFBP, CCDC9, RNF181, SENP3, PPP1R3G, HPRT1, PRPF3, NOTCH3, IRAK1, LENG9, ARMC1, TPT1, ADISSP, ACTL6A, ERCC4, UBE2C, LIMK2, LMTK2, TRIM11, NUDT19, PXDN, KIF1B, JPT1, SF3A2, TJAP1, CFDP1, YTHDC2, NMD3, APOBEC3G, EEF1G, UHRF2, STAT2, AURKB, LRRFIP2, SDF4, CNNM4, GNPTG, NAA35, EIF4G1, HAT1, DAGLB, ZMYND8, SRPK2, GRB7, PCF11, RAPH1, PCNA, TM9SF1, RCN3, NT5DC1, AIRIM, THADA, TUBA1C, SMC4, EXOSC5, SCAMP1, ITGAM, VPS13A, BCKDK, PUS7, LTBP1, CNPY4, NCOR2, RANBP6, GPX7, AKAP8, UBXN7, VIRMA, MRPL20, WDR43, DNMT1, CDC123, ALG6, ARID2, ZSWIM8, RING1, DNAJB11, AMACR, MRPL13, SPARC, SNX8, TTC5, IGHMBP2, STX10, NEDD1, RPS27A, FKBP9, WIPF2, HSD17B7, ANKIB1, RSBN1, ANKLE2, REEP4, LYPLA2, DDX59, SUSD2, ST14, NUP58, TIMM50, CLPX, SHMT2, ZNRF2, EIF3M, POMP, DDX31, MAP7D1, BUD31, ACE, MCFD2, YWHAZ, RIPK1, INTS6, IMPDH1, SLC1A4, FOXRED1, MACO1, TATDN1, SMS, NCF1, EDEM3, UBAP1, SAFB, GRHL2, NELFB, PDIA3, DBI, GATAD2A, ELAC2, INTS3, ABCD3, NAXE, MRPS23, AFG2B, HOOK1, WDHD1, RNASET2, PAPSS1, SMG5, LRCH1, MICALL2, PAWR, ITGAX, TYMS, ZNHIT2, CARM1, PUM3, ARL6IP1, NACC1, MYG1, KLC1, BAIAP2, KPNA3, LASP1, MLH1, BICD2, WTAP, EFTUD2, LTV1, SRP19, DENND2B, GLE1, MYBBP1A, MTA1, GET3, ATP6V1C1, CCNY, ARHGAP5, PALS1, DYNC1LI1, NOP9, PYCR1, HSPH1, TRMT10C, GMIP, SERPINB9, RRM1, FNDC3B, GTF2H4, PLBD2, GGACT, NAA16, CTSZ, MCM3, DHX37, RNF20, FKBP15, OCRL, NAA40, ZFYVE1, KRI1, GOLT1B, AGTRAP, IVNS1ABP, TAPBP, UCK2, NUP50, FDFT1, IPO8, TRAFD1, THAP11, OTUD7B, DDX20, SPECC1L, LARP1, ECSIT, SEC24A, STRAP, FLAD1, RBM26, CNN2, CLPTM1, KLC2, POLD2, GRWD1, HMGB3, TRMT61A, PISD, MRPL40, POFUT2, DHX30, CAPRIN1, SMC6, HS1BP3, PTP4A1, RBM10, ERCC6L, ZNF687, ECH1, PANK2, EP400, ZGPAT, ACSS2, CCNK, TMEM259, SYNCRIP, SMARCA5, YARS1, MMP11, EEF2, ATP2C1, TAGLN2, SPAG1, C1orf122, STK38, BAZ2A, RPS6KA4, BAG3, EPHB4, PIH1D1, ELOA, UBE2K, NR2C2AP, PPP2R5D, PDIA5, QTRT2, CHD2, PPFIBP1, CEP250, EPN2, PNPLA8, ACOT7, NAA20, SAMD4B, WDR36, HNRNPAB, EIF2B4, TERF2, XRN1, PATJ, TARBP1, P3H1, RILPL1, PLOD2, CLIP2, PCID2, TTC9C, SLC38A10, ABCF2, DDX39A, FAM120C, GATC, SAMD1, HPCAL1, UTP6, SPINT2, ATP6V0A2, CSNK2A1, SNX29, SSRP1, SEC23B, MTMR2, GLO1, TASOR2, SNTB1, OGFOD1, KIF20A, CLASP1, CCNH, NLN, RMC1, MAP3K4, SLC27A4, EPX, MAGED2, HS2ST1, NUB1, KIF2C, RRP15, CNOT7, NCLN, GDAP2, SZRD1, SMCHD1, HDAC3, LRRC8A, MSH6, CDKAL1, WDR74, TUBG1, ATOX1, MOSPD2, MCM5, FASTKD2, MAN2A2, RNF214, HEATR3, EHBP1L1, AP3M2, STK26, POLR3B, DDX47, ESS2, P3H4, NADK2, TRIO, TBC1D23, PSPH, TRIM47, SRSF1, ZNRD2, JMJD6, PDZD8, COXFA4L3, MRPL55, GPC6, EMC2, GID8, CHST14, RASA1, WDR4, HYPK, ASNS, EED, HPS6, SMAP1, G3BP1, CCDC134, LRPAP1, TRIM27, WIZ, NDE1, SYNPO, S100A11, NR2F2, LAMP2, MROH1, TMEM214, MIDEAS, WDR55, TMED2, TMEM65, NMI, MYCBP2, PPP6R3, TRIP11, MXRA5, NIPBL, PPP1R37, C8orf33, DPP3, LGALS1, BCL2L1, FLNB, PRPF8, AP3D1, NAA10, YTHDF2, LRRC59, LSM14B, TIMMDC1, TRAF4, ZC3H18, CHD4, SLC3A2, B3GALT6, NRBP1, FTL, NUP62, MLF2, SPEN, YTHDC1, GMPS, CSTF3, TPM1, DDR1, DCTD, SLC27A3, PSMG3, HK3, EHMT2, PTPN12, PCOLCE, CALR, SEC24D, NRDE2, STK10, CDAN1, GCLM, TPD52L2, NUP43, BCAS3, SPTLC2, ACIN1, ATP6V0A1, RNF25, ATP6AP1, PDRG1, RFC5, TRAPPC10, GSDMD, ARIH1, MRPS7, WDR81, DCTPP1, RPP38, CLPB, NFATC2IP, DCUN1D5, ALDH18A1, RBBP4, IPO11, ANKZF1, KAT7, CYTH1, BRAT1, TSLIG1, TPPP3, CRLF3, GAN, IMP4, RNPS1, UQCC1, PRDX6, CHLSN, CMTR1, CNOT10, COPA, CDK2, CACTIN, BRD8, SFN, NT5C2, WDR45B, PIK3C2B, KHNYN, TSEN34, SCAF1, MAN1C1, BPNT2, IDI1, NEDD4, NPEPPS, DAPK3, FABP6, SMG1, OS9, FPGT, PLEKHA2, B4GALT1, RNASEH2C, GRN, MIEN1, TAF4, OSBPL10, CFAP298, KPNA2, CXorf38, PDK1, RBM6, DDX50, FAM20B, EIF4ENIF1, MBNL1, DEK, UQCC2, TRIM26, SCRN3, NCAPG, PSMG1, MSH3, VCPIP1, THBS2, KCMF1, IGF2R, MINPP1, GNB1L, KDM2A, ETV6, NOL6, FERMT3, SOS1, COL5A1, WASHC5, TSFM, VARS2, INTS7, TFRC, TPM2, PLEK, CHTF18, THOC5, HSF1, FSCN1, UXS1, AKAP13, RAB31, UBA5, TXNRD1, SUPT16H, SUDS3, G6PD, CTBS, TRIM24, DDX17, SRA1, ARRB2, MCM2, CHMP4B, CNOT11, BORCS5, IFITM1, HOOK3, TAF15, MCM4, ARFRP1, HM13, RABGAP1L, PLAA, EPG5, HECA, ATXN2, HECTD4, SSBP1, UHRF1, GCFC2, EIF2AK3, ANKRD50, HSPA5, RWDD4, PEX19, PHC3, TMEM68, ACYP1, DDX41, PRPS1, ZNF598, UBE2L6, TRMT2A, RACGAP1, LARP4, PARP10, ZBTB7A, MED8, PLAT, PTBP2, C11orf68, PARG, UBAP2, MORF4L1, PI4KB, NFATC2, MKRN2, CLP1, NFKBIB, TBC1D24, SMARCA4, GOSR2, TGFB1I1, DDX51, DDX6, ERCC1, RHPN2, GGCT, CES1, CLN6, GGCX, NPM1, DNAJC21, MICAL3, CDK4, SRSF11, ISLR, NF1, MAL2, CFL1, UBE2R2, ASAP2, NFYC, PPP1CC, IFT27, POLR2E, PDS5B, CNOT2, P4HA1, FBN2, RTN3, HMCES, ISG20L2, CLIC3, UBE2A, NIP7, COQ8B, RRBP1, EPHA1, SLC2A1, DBR1, BAX, PEX6, SRCAP, WDR11, NOLC1, HLCS, BMS1, ADAM15, NOSIP, ABT1, MCM7, MED1, NOL3, PGM2L1, TBL2, UBE4B, PBK, RFC4, RPF2, MCM3AP, ARHGEF18, KDSR, SLC30A1, URB2, PREB, HNRNPM, TRAPPC6B, MRPL44, CLC, ATPAF1, CBX1, SHMT1, ATL2, NELFE, MAPKAPK2, POLR1A, APAF1, NAT10, NAP1L1, GALNT2, PTMA, CUL1, FASTKD5, POFUT1, TARS1, SESTD1, URB1, SUPT6H, PITPNM1, PPP1R10, COG1, CASKIN2, TPX2, DDAH2, ZC3H4, TNPO3, TOE1, CUL7, HLTF, CBX3, ADGRG1, RRM2, ANP32B, VCAN, GUSB, NSDHL, FKBP8, FNTA, GTF3C1, ARL1, RABGAP1, TAGLN, CNN1, EOGT, SCAMP3, SMG9, ELMO2, PPFIA1, NCAPG2, NKRF, COPZ1, PSAT1, CIAO1, DHX32, GOSR1, VKORC1L1, ALG2, ELP1, ADPRH, GFM1, TBCK, VPS39, WIPF1, SF3B6, DIP2B, CLNS1A, AAGAB, FUT8, ATAD3A, GLS, ASCC2, PGS1, SUPV3L1, RAD9A, NLE1, NOP14, UCHL1, RBFOX2, WIPI2, NFYB, ERO1A, CGGBP1, PLS3, OPLAH, RBM42, AGA, CASP3, AMPD2, GGA1, THOC3, ME1, MTPAP, NIBAN1, PRAF2, HSP90AA1, SRPX2, PLEKHF2, TNPO2, CEP43, GSTM3, ACBD5, GDI2, RFC2, YRDC, FAM114A1, MVD, ATP9A, TGFB1, EMG1, MX2, EMC7, TMEM263, KIF21A, FBXO4, TUBB6, IGFBP3, LYAR, DHCR7, RFX1, TSR1, MYO9B, ENOPH1, OVCA2, EPS15L1, GPN1, ATG9A, USP16, CSRP1, RPA3, TM9SF2, PHF3, XPO5, MPHOSPH8, RFT1, ILF2, DRAP1, NQO1, NUDT9, TNPO1, COPB1, DECR2, INTS2, PSMD7, GPHN, DDX19B, OSBPL11, HEATR5A, ATG2A, POGLUT2, DDX55, PGD, GPX8, RBM28, RAB2A, CDK1, TNC, PNPLA6, SSR4, LEMD3, RSL1D1, BAZ1B, TBCE, POLRMT, ACTN1, IFIT5, CALU, EXOSC10, RRP9, ANAPC4, ICAM1, ZFR, ADO, XYLB, DNAAF10, IQGAP3, CEP170B, PAICS, TOP2A, HBS1L, OTUD6B, PIP4K2B, CSNK1A1, KPNA1, CWC27, CPSF6, BIRC6, HAUS5, PDS5A, ULK3, IMPDH2, DDHD2, MKI67, TRIP13, MED30, PRRC2A, TARBP2, GOLGA2, C19orf25, CEBPZ, SOD1, WDR12, PTRH1, ANLN, COG6, POU2F1, PPP1R18, PNO1, MED14, RPRD1A, MON1B, CARS2, UAP1, KIF23, ARMCX2, STAU1, UGT1A10, RIF1, HMGCS1, PFDN2, RETREG2, PAAF1, RANBP1, GTF2F1, UTP14A, MNAT1, FASTKD4, DDX10, LRRC8E, UBQLN4, REPIN1, KLF5, XPNPEP1, CYBC1, MRPS18B, MED16, RAVER1, MAU2, ASH2L, MARS2, STRBP, RIPOR1, TRMT1L, STAM2, RNF114, SURF4, MAP2K7, PROCR, BOP1, SMG6, PARP14, TMEM87A, DDX3X, MEST, KIDINS220, CPSF1, TPM4, MRPS10, ARL2, TFIP11, SETD1A, PPP1R11, TBC1D10B, ABRACL, PRPF31, RNASE3, ENPP4, CD2BP2, MMP14, CDC27, MRPL4, CENPB, MB21D2, RAB43, NCOR1, USP11, H1-5, GALNS, IFIH1, AVL9, COL4A1, EFR3A, BLOC1S6, ADPGK, MAP1A, POLR1G, SMNDC1, TAP1, TMEM120A, SNX4, TFB2M, TRMT5, E2F4, SLC12A9, DOP1B, ALOX15, MAP4K3, DCP1A, YKT6, MAP2K1, PTDSS1, MTHFD1L, PPHLN1, GEMIN4, TUBB8, MCMBP, YWHAB, CCDC50, CTSC, CLPP, YBX3, PFKFB2, NCF4, OAT, OSBPL1A, RFTN1, STX5, PPAT, RSF1, CIAPIN1, PPP4R1, TBC1D22A, YTHDF3, RBBP7, MSTO1, ADSS2, EPS8L1, NSUN6, MMP1, WDR5, UBA3, THEMIS2, RCL1, MLLT1, CTPS2, PLXNA1, LSM3, RBM12B, ZFYVE16, MRTO4, AGPS, RNMT, POLD3, THOC1, LEO1, PGM3, GTF3C4, UBE2Z, HDAC7, RINT1, XRN2, URI1, MSH2, CPNE1, MAPRE2, TCAF2, BRAF, PWP2, LUC7L, PPP2R1B, FEN1, DHX16, ZNF346, PFDN5, BSDC1, RUFY3, GIGYF2, RAB32, ARHGAP10, RABGGTA, PALLD, SIRT2, TMED3, SLC4A7, KIAA2013, SAFB2, CARHSP1, ENSA, PUM1, ARMC8, PARP1, GRK2, EIF2AK2, OCIAD2, ATAD2, BABAM2, TIA1, STRIP1, EIF4EBP1, POLR1F, POLR1E, DUSP12, DNAJB6, GDI1, GET4, WDR47, PRPF39, RBM45, KIF11, RUNX1, RAE1, BRAP, AFG2A, PTPRE, BCAT1, DUS2, TMED4, NRAS, TBC1D8B, TPRG1L, ZNF148, BLOC1S4, CIAO2A, FKBP11, RABIF, PDIA4, PRIM2, GSK3A, FNBP4, NIT1, TLE3, KDM1A, MAP3K20, KIN, GTF2E2, EMC3, UBA6, MRPS17, RABAC1, LUC7L3, S100A12, LAMTOR5, MRPL50, ECE1, SEPHS2, LAS1L, FMR1, CAMK1, ARID1A, NDUFAF7, MTHFD2, L3HYPDH, TTC1, SDF2, LRATD1, GINS3, CDC40, AP5Z1, NUP155, MRPS28, APRT, JAGN1, SEC23A, EIF4A3, CASP2, POLD1, TAF5, POLR2A, GPC1, PNP, NOB1, CSNK1D, UEVLD, PHLDB2, NECAP1, PLIN2, CANT1, ATXN2L, HSPA9, ACAP2, KIF3B, ANAPC7, DAB2, EHMT1, NCKIPSD, PIK3C2A, XIAP, HEXA, RTN4, TAMM41, CMIP, THEM4, SETD3, CSRP2, IFI35, ALDH1B1, RRS1, LMF2, NUP42, RCC2, VPS37A, POLR2L, PYCR2, LYPD3, ARHGAP17, RENBP, NCAPD2, GLMN, PDCD2L, MYO19, HIKESHI, WDR70, AAAS, RIC8A, RAB11FIP5, FAM177A1, ESRP1, GTF2H1, DNAJB12, ZW10, GAPVD1, DTX3L, WDR26, TXLNG, LIG4, NPC2, PRPS2, UTP4, API5, CTCF, FOCAD, PAXBP1, FKBP10, RTF2, PCNT, MRPL17, ZNF318, POLE4, EIF4A1, FHOD1, VDAC3, COG5, IGF2BP2, PTRH2, SBDS, YTHDF1, TUBGCP2, HPF1, CBX5, POLDIP2, GALK2, HSPA14, TCP11L1, DHTKD1, PADI2, LZTFL1, STMN1, MCAM, TPI1, TTPAL, PPP2R5C, LRATD2, ITM2B, MIA3, CD55, SH3PXD2B, DDX46, MYO5A, AP1S1, NTHL1, MTREX, NFS1, ITPKC, RPL9, LUZP1, RNASEH2B, FXR2, ANO10, RXRB, XAB2, SUMF1, ENO1, QSOX2, ZYX, UBE2G2, TRMT112, TSPO, THTPA, MRPS33, UBA1, EIF2D, DSTN, MRPL37, NELFCD, URGCP, RPUSD2, COMMD7, AKAP9, CRNKL1, AIMP2, PPME1, RBM17, UBAC2, PPID, HIGD2A, FANCI, HTRA1, SPATS2L, STX3, APBB1IP, YBX1, LSM1, MAN2B1, RCN2, EBP, GTF3C5, MAN2A1, SRPK1, TDRD7, GTF2E1, UNC119B, RFC1, HEATR6, INTS14, TGM2, ACACA, PPP4R2, LSM4, HSBP1, SH3BGRL3, ZNF638, ARHGEF17, PARN, TAOK2, NSMCE4A, SLC39A10, HIP1, TEP1, MBD1, S100A14, KIFC1, SAAL1, NEXN, GNL2, VMA12, TOR1AIP2, ITSN2, GCDH, CAD, GCC1, CAMSAP3, NUTF2, PTPRF, PDCD5, NUP205, AKT1S1, APOBEC3C, SFSWAP, SCFD2, STX16, MAN1A2, FHIP2B, MDC1, NOL11, ARMC6, CCM2, COMMD9, IRF3, GXYLT1, GMEB1, NAA50, TUFT1, DUSP23, TRAPPC3, ATP6V0D1, SMARCA1, HEATR1, NSUN5, GNL3L, LONP1, GABARAPL2, SCAF11, CC2D1B, NRP1, DCK, UBFD1, DPYSL3, PFDN4, ACP5, ITPK1, GSTCD, SMARCC1, MRC2, SLC4A2, GPALPP1, FAM114A2, CHRAC1, SQSTM1, RTF1, UBE2Q1, LRWD1, ZMYM3, KRR1, PITRM1, SETD7, GPKOW, EIF1, CDC16, TMED1, HSP90B1, FBXO6, B3GAT3, DPH5, RPL14, PAK2, OASL, TSSC4, COQ6, PRUNE1, DIPK2A, SNW1, LETM1, FBLN1, TIMM8A, ZWILCH, DUSP11, STK38L, ANKRD17, EEF1E1, SPNS1, DNAJA4, PPP4R3B, MRPL16, EXD2, PHLDB1, PEX3, SGCD, HERC1, P3H3, NHLRC3, SDAD1, EEFSEC, SOAT1, NIFK, COIL, NAMPT, FBXL18, INA, INTS5, KDM5B, CORO1C, NUMB, P4HA2, DMAP1, NOL7, PAK4, GNPNAT1, RANBP9, GNL3, CLSTN1, MTPN, NISCH, SUGP2, TAF6, RBPJ, ACSL4, UTP3, HSD17B11, SNRNP200, RAMAC, KCNAB2, AGO2, TRAP1, EEF1B2, HSPA13, RBM3, SELENOH, RIOX1, SLX9, LCMT1, POLR1D, MED4, COL4A2, TUBB, IFI30, CDK9, AFTPH, TYMP, PSME4, AMFR, NUDT5, DAXX, THOC2, DNTTIP2, SNRPG, AHR, ACOX1, ZFAND1, AATF, DHX34, NARS2, GUF1, BRIX1, YJU2, XYLT2, H1-0, RBM27, LMAN2L, CENPC, ACAD9, ANP32E, ACOX3, USP4, DNAAF5, WAC, PLCB3, TRIM3, C12orf43, RTKN, MDN1, TACC3, PPP1R3D, PIN4, PDXDC1, STAT5B, TDP1, CTR9, ARMCX3, UBR7, SSB, U2AF2, FMOD, PPP1CA, RIPK2, FHL3, DHCR24, TMSB10, PCYT1A, DNAJB4, SMC2, ZC3H14, TK1, TTC27, EIF1B, PAK1IP1, ARFGAP3, CDC42EP1, TMA16, PSMG4, PES1, GINS4, HDHD5, LIG1, MGME1, ORC2, NFKB2, RNASE2, SEC22B, DCAF1, DPY30, TMX2, MBD3, KNOP1, DOCK7, SMARCAD1, EXOSC8, WDR33, TRIM28, DLG3, LANCL2, CHMP4C, CRIP1, CRTC2, BRD3, ZNF574, DDX49, USP14, MTA2, SLC49A4, VPS50, EBNA1BP2, RREB1, PHKA2, KIFAP3, PTX3, DDX56, GCC2, GOLGA4, DNAJA1, CPD, SDF2L1, STAT5A, CBLB, YWHAG, MED11, MED15, SH3KBP1, RFC3, EMC1, GTPBP3, OGT, SF3B4, PDIA6, ARPP19, ELMOD2, RNGTT, UPF3B, FKBP4, MCRIP1, RHOB, ACTG1, MMS19, MADD, NDC1, TRIM33, CAPN7, TUBA4A, POLR3F, AGAP3, AMDHD2, HMOX2, CLASP2, GRHL1, GBP5, CASP8, SIN3B, NOA1, MMP2, CTSA, TRIM4, INTS10, GSK3B, GUK1, P4HB, CPNE2, CUX1, ERCC3, LCP1, DAP3, RSU1, SNX30, RBM33, CACYBP, TUBB3, ENO2, PPIL2, CKAP5, TOMM6, DHX57, DDX54, HDDC2, PELP1, BTAF1, RABGEF1, ANAPC2, FKBP7, COG7, SEL1L, AKTIP, ARHGAP21, NAE1, MYL9, CHORDC1, DFFA, CNOT3, GPATCH1, DPH1, HERC2, PUM2, POP1, FCHO2, C9orf78, YIF1A, PIP4K2C, ABHD6, IMP3, RAI1, SYAP1, DNMT3A, SIL1, NAGLU, SDCBP, NCSTN, MORF4L2, SIPA1L3, DNASE2, DCAF13, PWP1, CDK6, ECPAS, HSP90AB1, PIGG, TXNL4A, GRSF1, VRK3, HMOX1, FLNC, INPPL1, KRT80, ASAP1, AAR2, CUTA, UBR2, NVL, PDCD11, NUDC, UGGT2, UBP1, GPATCH8, TBX3, IGSF8, EXOSC6, FHIP2A, DNAJC1, ATRN, MTMR3, VRK2, DDX24, PI4K2B, COLGALT1, RIOX2, MAGI1, ABHD5, SUGP1, RRP7A, EIF6, RIN1, DHX38, ERP29, PPP5C, HNRNPA1, IGFBP7, KIF4A, EXOSC1, P4HTM, NTMT1, CLPTM1L, KDM5C, UNG, RB1, AKT2, ITPA, BOLA1, MARK3, PEX5, DPCD, VPS37C, CNBP, MALT1, ANKS1A, RRP1, WARS2, IKBIP, DNAJC9, RICTOR, MORC2, SRSF2, KEAP1, EMILIN2, RAB3GAP1, CWF19L1, DIP2A, ACBD6, CRTAP, SRP14, FAU, PDGFRB, NUP210, PSMB5, GOLIM4, ARL3, TIMM9, MRPL10, PHF14, GOLPH3, SUPT5H, HMBS, THBS1, PPWD1, NSA2, UBE2G1, UBAP2L, CHCHD2, RMND5A, MTDH, INTS4, TUBGCP4, RNF123, FASN, STRN, IPO4, STRN3, POGK, NPC1, LONP2, CTTNBP2NL, ZC3H7B, CRYBG2, TBC1D15, GFPT1, ZMPSTE24, LAMA4, ZC3H15, CDIPT, SREK1, KHSRP, MOGS, ORC3, ADI1, PSIP1, TPRKB, EXOC6, FCHSD1, SLC33A1, TMX3, SNRPB2, FKBP5, KPNA4, DHX8, MED23, NUDCD3, NOC4L, MTFP1, POTEI, LAMC2, ARHGDIA, GTPBP4, POLR3A, ABCB8, ZMYM2, EIF4H, MTMR14, U2SURP, PEX1, ATPAF2, CHAMP1, GALK1, USP34, ACTN4, CNKSR1, TCF20, RPP30, HSPA2, CCDC51

Column: 13045_2022_1291_MOESM15_ESM.xlsx-Table_S3B-Transcripeome
Genes (325): FAM135B, AASS, IGFBP2, MYO15B, VIPR2, ANK2, EEIG1, IL6ST, OVOL1, GADD45B, CHST9, PPP3CC, A4GALT, PDE4D, SH2D3A, CDKN1A, NR4A2, PGAP4, PRICKLE4, ANXA11, DUSP5, JAM2, SYTL3, SHH, SPRY1, BHMT2, TNS2, SCN4B, B3GALT5, ZSWIM6, ZBTB16, DPH1, PPP1R15A, ABCA8, LPAR1, FOS, PLPP3, NDNF, CPED1, LMO7, IER2, ASPA, AQP1, MROH7, IFNE, SLC7A8, LYNX1, ADAMTS9, DNMBP, RHOB, KCND3, CRACR2B, ROBO1, SHROOM1, ACOT11, PDK4, RIC3, SEMA4A, EVA1C, MGLL, NCOA7, SIK1, DUOXA1, TRMT9B, MUC5B, PGCKA1, RCAN1, BDKRB2, PLCB4, BHLHE40, BBLN, UGCG, MIDN, PER1, EEIG2, SLC16A5, CEBPD, ODC1, PLIN5, MEIS2, EZR, B3GNT5, GIPR, FOXF1, ADAM33, HOXD1, TMEM132C, HBA1, GNA14, IER3, ASTL, TRNP1, RASEF, ABLIM1, GLUL, ALDH1L1, ZDHHC11, SORCS1, ADAMTS1, ZDHHC11B, JDP2, ARHGAP26, ZFP36L1, CCN1, RNF141, GDF15, JUNB, ANKFN1, SERPINB11, NFKBIZ, CYSTM1, ATOH8, JUND, NALF1, NRG1, CSRNP1, KLF9, DMBT1, IGFBP5, BCAS1, KLF2, TNFRSF11A, TPSB2, SHB, MLPH, STARD13, IGSF9B, CAPN8, BTBD19, KCNQ1, DUSP4, MALL, PNPLA7, SYNE1, EGR3, CLDN4, IRF1, IGSF5, PKHD1, GCNT3, GNAL, ZNF536, EGR1, CACHD1, ARHGAP6, AR, KCTD11, NFASC, GPX2, SYNPO2, TSPYL6, AQP7, DUSP1, ITPRIP, NFATC2, SLCO4A1, SGSM2, SCNN1A, PIGR, GABARAPL1, PLIN4, ITPKC, BMP7, PTPRN2, FA2H, NTRK3, ADAMTSL4, BTG2, SRGAP3, CD55, CSF3R, DUSP2, ID1, SGK1, TRIM2, CCDC69, LIFR, LRRC49, SNED1, JUN, CEP85L, AMY2B, TRIM31, DYNLT4, CX3CL1, TMEM232, DIPK2B, KLF4, TAMALIN, MTUS1, P2RY1, CLIC6, ADCY5, NBEA, CLMN, PELI2, TSC22D3, RASSF6, SHISA6, FHL1, SLC25A25, LMTK1, BCL3, ZFP36, TIPARP, PIM3, CRISPLD2, OTULINL, SOWAHC, ZC3H12A, SYTL2, STC1, PHLDA1, MCL1, DUOX1, WLS, LTBP4, CYP3A5, SCARA5, SCUBE1, BMERB1, PPP1R1B, MPZL2, NRXN1, OLFM4, THSD4, DUOX2, AFF3, MAFF, HOXB13, SEMA3B, EMP1, FAM43A, RHBDL3, BAIAP2, CCND2, AVPI1, CYP4F12, PLEKHH2, C11orf96, BMP2, ZFYVE28, APOLD1, TOB1, PITPNM3, TACC2, CYYR1, IRAK3, MME, MFAP4, SOCS3, TPPP, LDLRAD4, PER2, SGPP2, HIC1, S100P, SLC22A3, TCIM, FOSB, DHRS3, RND3, RALGDS, FCGBP, RBPMS, COL9A2, NR2F1, PID1, KDM6B, PLCH2, PRICKLE2, TPSAB1, CREB5, PHYHIP, NOXA1, ZNF385D, TMPRSS4, INPP1, HAAO, STK31, ERRFI1, CDKN1C, TNXB, PREX2, POU5F1, RBMS3, MPPED2, SLC7A2, PTPRZ1, SPATA6L, GPRC5A, PLK3, PRIMA1, MYADM, EPHA2, NR4A1, SAMD5, ALDH1A3, BCO2, MUC1, HSPB6, ETS2, AQP3, SMIM35, EPPK1, AP1S3, NFKBIA, TMT1A, ATF3, GRID2, WEE1, EEPD1, LMNA, FAM107A, ABO, TSPAN1, ADGRF1, PAPPA, PGR, ITGA8, APCDD1, TRIB1, KRT13, TSPYL2, PDGFRA

Column: 13045_2022_1291_MOESM15_ESM.xlsx-Table_S3B-Unnamed_15
Genes (1003): TIMM8A, PIGC, FANCI, BORA, IGFBPL1, RDH16, NRIP3, SNRPA, ADCY10, RPUSD3, BRMS1, LIN7B, PDZK1, KNL1, TIPE1, EMC9, CDK1, SHMT2, TBC1D3B, E2F1, FANCL, SNX10, CENPQ, NEB, KREMEN2, TFAP4, CDC25C, MT-CO2, FOXE3, SPC25, REXO5, GZMB, SNRPC, DKK2, MSH5, ACSBG2, MAD2L2, PLXNA1, RAB6B, LRP8, RUMY1, SLC35A2, CTXN1, SLC13A3, CFHR3, H2BC6, SLC25A19, FABP12, CTSV, TEFM, H2BC12L, ADRA1B, MIPEP, POC1A, IGFL1, CIART, UHRF1, SLC6A6, NOX4, NKAIN2, GTF2H4, ANKRD13B, WRAP53, DRAXIN, NAGS, POLR2M, CENPE, TBX15, H3C7, CPAP, CEP152, DPM1, XRCC4, UCK2, CDC6, IGFL2, HMGB2, SEPHS1, ADAMTS12, ISCA2, EDEM2, ZNF571, LY6K, PHETA1, CRYGN, TBX20, TM6SF2, MTBP, SQLE, NOSIP, CLDN9, THY1, GGTLC3, MCM2, ANAPC11, CFAP47, KCNMB4, KCNJ10, AKR1E2, CHAF1B, NUP37, LRRIQ4, SLIRP, TUBG1, H2BC9, DDOST, PIGW, C7orf25, TTBK1, ARHGAP11A, UBL4A, RRM2, ABCA12, CHRM3, E2F7, MELK, ABHD1, H4C14, FOXM1, VKORC1, MSH2, SLC25A14, PGBD1, THOC5, HES6, FANCD2, USP18, NUP85, CIT, HELLS, TACC3, SLC25A53, TIMM50, RIBC2, IL17RB, APOBEC3B, BOLL, FAM111B, DIAPH3, UTP25, ZNF385C, CTPS1, FGFBP3, H2BC18, RANBP1, CAVIN4, C17orf67, ZNF772, SLC12A8, UNC119B, DISP3, BRCA1, THAP8, RAB42, MCM4, PDSS1, OR13H1, DLEU7, GGH, PAQR4, KDM1B, KIF15, RWDD2A, RECQL4, HPF1, ATP23, GPRIN1, RPP40, LIPC, LCMT1, KLRG2, ARHGAP11B, PDIA5, ZNF775, CIP2A, CFAP119, NUP155, GPHRB, DONSON, RACGAP1, CATSPERQ, RFC4, SDF2L1, RNF8, H3C3, C8orf76, ANAPC15, SCAND3, SMYD2, SLC24A2, MICB, DDIAS, CCNE1, ZFAND1, CCDC167, BRI3BP, CA2, H2BC8, CNIH4, KIF14, PTCD1, IQGAP3, ARHGAP39, BEND3, C1orf216, H3C15, C17orf58, HSD17B7, NUDT8, SLC6A7, C9orf50, PDZD7, NUP107, TBC1D31, RTN4R, FAM171A2, MRPL47, CORT, GTF2E1, WDR76, PDIA6, RPGRIP1L, MNX1, DCTPP1, SASS6, GBP6, SMUG1, NUF2, CENPK, ATAD5, C2orf76, ZNF474, HAUS1, H4C4, DEPDC1B, COL11A1, METTL1, IL22RA1, IMMP1L, WBP2NL, CHRNA1, MTFP1, ZNF233, ZGRF1, IL17D, EPOP, H2BC17, ACSBG1, VASH2, ALG6, DMRTA2, XKR9, FAM184B, PDCD1LG2, PAFAH1B3, HTRA2, H3C13, DNAH3, H2BC13, FBXO5, DEPDC1, SPC24, TSPO2, TBCB, MYBL2, DYNLRB1, PCDHB8, POLQ, VAX2, PTRH1, SIM2, RBL1, FBXO45, H2BC7, CLP1, PMCH, POLR2I, FAM186B, HSPBP1, NCAPG2, P3H4, ZP3, H2AC13, ZSWIM1, CEP128, RGS9BP, LRRC45, OIP5, PNPLA3, RFXANK, CDCA8, RDM1, ZNF695, STK32C, ZIC2, WDR72, SLC44A5, MYO1H, MKI67, ZWILCH, MAGED1, KNTC1, ZNF706, LYPD2, TICRR, RAD51AP1, MYH13, C3orf80, CDCA2, STMN1, DLGAP5, RASL10B, TMSB15B, DCXR, TK1, SACK1D, PSMD4, TUBA1B, SPAG5, MED30, PRR11, FASTKD3, CEP72, SPINK6, H2BC14, CACYBP, C12orf42, SRBD1, ALG3, CLIC3, CCNA2, PCLAF, EZH2, ERCC6L, FIGNL1, PSMA2, GNG13, NUP62CL, HEATR3, DYNC1I1, UCP1, PARPBP, HOXC4, MINAR1, MRPS18C, TMEM182, PDCD2L, TMEM150B, CENPW, TEX30, SHCBP1, SLC1A7, ADAMTS7, TRAIP, BUB1B, MFSD2B, NREP, OXTR, ACAN, ORC6, FEN1, TACO1, TMEM145, POGLUT2, TMCO6, ZNF519, CCDC150, FOXD4L3, TRNP1, ZNF114, APCDD1L, PRADC1, TRIM65, CELSR3, CENPF, TBX4, CDKL2, KIF11, PSMC1, RUNDC3A, MKS1, NHLRC1, CRHR2, BSCL2, OR2B6, YPEL1, FAXC, BLM, RHEBL1, SYCE1L, AUNIP, H2AC16, H2AC11, MCM6, DNAJC9, C12orf76, EXO1, ATP5MF, COQ3, H4C15, LIN9, TNNT2, GEMIN2, METTL26, PCDHB11, MORC4, HMGB3, PTRH2, ZYG11A, H3C1, TMEM200A, APLN, MAD2L1, SPATA24, MPHOSPH9, CEP131, C18orf54, GGCT, ZNF707, BRF2, TEDC2, TMEM132A, CDC45, HROB, PROZ, GRIN2D, GORAB, IFI27L1, PNPLA1, IFT122, PLK1, TSACC, FOXL2, RITA1, NBPF6, DPF1, H3C2, CDH2, FAR2, HTR2C, RNASEH2A, LHB, IMPA2, BUB3, TUBA3E, CHCHD6, TOPBP1, XRCC2, PIF1, E2F8, CLDN2, FBXO16, TMEM121B, INCENP, H2BC12, SLCO6A1, DCST1, NT5DC4, DDX11, STRIP2, MRPL37, RASGRF1, B4GALNT4, H4C13, COQ5, MTERF3, RUMY3, EME1, ZNF311, RGS20, MEX3B, DPP3, SUPV3L1, DESI2, NANP, TMEFF1, FBXO43, GPAM, COPRS, MCM3, UMPS, PCSK6, FAM220A, GJB7, PRSS37, CDCA4, MAST1, DNAAF19, H2AC14, SLBP, NUSAP1, GLRX2, YDJC, EFNA3, ESPL1, KIF3C, FAP, ACAT2, KCNS1, TMEM160, NBPF4, EEF1E1, KIF18A, MTFR1, TERT, KCNV2, CENPI, ASPN, TPRKB, LRRC20, SGO2, FCGR1A, DMRT2, CST1, SCD, ACRV1, ARVCF, H4C8, MCUR1, SRD5A1, RAC3, TMCC2, ZNF670, LRFN2, APOM, PDXP, ORC1, MRPL13, ISL2, KAZALD1, SLC6A12, ARL6, CENPX, POTEJ, PCDHB10, WDHD1, NEK2, C11orf98, LCTL, P2RX2, TMEM191B, CST6, CALHM5, MFAP2, CASP14, WDR53, RNFT2, TCFL5, FGF11, EIF4EBP1, H2BC10, EBP, PODXL2, PSMB4, MMS22L, PRIM1, CD200R1L, AKR1B1, PLOD3, PYCR1, GPT2, PLOD2, OTX1, DDX49, SAC3D1, NUDT1, PFKFB4, EEF1AKMT4, GJB6, CENPH, TROAP, CYP27B1, RAD54L, CENPL, TMEM190, MOV10L1, H2BC3, SLC6A11, KDELR3, DNAAF10, ARMCX6, CSE1L, DNTTIP1, TDRKH, TUBB, PRDX4, ZNF420, TFR2, CHCHD5, CCNB1, GAREM2, SLCO1A2, BRME1, PGP, DSCC1, YEATS4, DSN1, NAE1, RTEL1, ZNF391, CCNB2, FAM24B, CDT1, KPNA2, GPR158, FASN, C1orf105, E2F2, CHRNA5, CKAP2L, MOSPD1, PARS2, SLC39A4, RANBP17, CDCA5, FAAP24, RPA3, FOXD4L6, KIF18B, ST6GALNAC5, SPATA25, LIPK, DUS4L, WFDC13, PRR19, INTS8, H3C8, ATP6V1B1, RPN2, SRPRB, MT-ND2, ZNF530, FMO1, LRRC46, NCAPH, METTL18, KIF20B, UTS2, CDC20, FSAF1, NAT14, NRTN, TLX2, TTK, CCNE2, GPHRA, ASPM, NT5DC2, KIFC1, CENPA, HMBS, GINS4, MRPS28, ZMAT5, ITIH6, H2AC4, WDR89, PLGLB2, MEST, H4C11, DTNBP1, C21orf58, CFAP53, PSMD11, AMH, RHCE, KNSTRN, ZNF726, CATSPERH, EEF1AKMT1, PSD2, TIMELESS, H3C11, WNT3, SSC4D, PPFIA4, ANKRD61, NCAPG, DCK, H4C9, PFDN2, PROC, H2BC15, YY2, RUMY4, FBL, GINS2, HOMER3, KIF4A, SUV39H2, DUSP12, FANCA, PCGF1, MRPL36, NDUFS5, GNG14, SPATA32, POPDC3, SGO1, WASF1, TRIM59, VPS72, DTYMK, FANCE, ZNF85, RPA2, ALYREF, ABCB9, WDR54, H2AC17, VRK1, COPG2, OR1J1, LPL, TPX2, PIMREG, SEPTIN3, POLE4, ARHGEF39, HPCA, SPRING1, SOX4, ZNF821, WDR18, RASL11B, MCM5, TNFRSF4, VLDLR, TUBA3D, CYTH3, TOP2A, XYLB, EFNA4, CCDC34, ODF2, HOXC9, CHEK2, HGH1, COX17, DDX39B, APOBEC4, FADD, LRP3, CCR8, GPR19, CPSF3, TONSL, RRP9, TBX19, KLHL7, CBX2, HLTF, KIF23, ADM2, POLE2, DROSHA, COL12A1, DTL, NTM, PDE6C, CDC25A, CAMK2N2, NAA10, RPP21, H1-6, FIBP, PRKRIP1, MTARC1, H2AC19, MRPS12, TESMIN, LRRIQ1, GINS1, GNG5B, CLDN14, LMNB1, ETV4, ASF1B, DNMT3B, WRAP73, TRIM36, RFC5, PLK5, LBX2, FBXO39, CENPM, EMC6, IRS4, CDK5R1, SPDL1, ISM1, XCL1, H1-3, STIL, PSMD8, CEP55, ESM1, POLD2, FOXD4L1, NEIL3, CFAP251, MEX3A, HAUS8, CLEC5A, S100G, ENO1, CDRT15, E2F3, FGF18, CENPO, PLK4, KIF26B, ZNF74, BEND5, HENMT1, DUS2, H4C1, H2AC8, NTHL1, MCM8, CLTCL1, NDUFB9, H4C2, PIGU, SPRED3, TMEM240, KIF2C, POLD1, KLC3, PRC1, PRKAR1B, ATP5F1C, PSPH, UCN, GAP43, BRIX1, CNGB3, RFC2, HSD3B7, FRMD5, CDCA3, TMEM147, BUB1, SEC61G, H3C10, FSD1, WDCP, BRICD5, POP7, TMEM139, H1-5, ANLN, SPACDR, PKMYT1, RUMY2, MRPL22, FIRRM, GLRA1, GLRX5, ESCO2, CDCA7, SMG8, SKA3, H2BC26, ZNF92, ENPEP, MMP11, KIF24, BRIP1, FOXD2, CCNQ, TRIP13, BIRC5, CILP2, ZNF724, CTU1, POC5, TMPO, MPV17L2, FANCG, KIF22, HEATR9, UBE2C, SLC26A6, TMEM269, MCIDAS, FBXO6, AURKB, H2AC18, KCNMB2, HMMR, CTHRC1, CCNF, PAK1IP1, FCHO1, PTTG1, MZT2A, RAD18, PTDSS1, CD99L2, ZFP69B, DCAF12L2, TAS2R41, UBE2T, CHTF18, RELL2, H3C14, CCDC138, ATAD2, SAPCD2, CCT7, SCAND1, MCM10, PKIB, AHCY, DNA2, TXNDC9, SYT14, H2AC12, HJURP, LRRC69, EXOSC5, SYNE4, KIF20A, MRPS24, KCNS3, FGF1, CREB3L4, FBXO41, NXPH4, TUBA1C, PRPSAP1, RFC3, CENPU, DDN, GTSE1, NLE1, GTF3A, SLC19A1, TICAM2, HDIP1, FANCB, HSF2, TMEM191C, ARL6IP1, WDR62, CDKN3, SLC25A2, ACTL6A, AIMP2, LAMTOR2, TBCE, AURKA, FAM241B, CABP4, H4C12, CLSPN, ADISSP, AP2S1, CFAP20DC, CCL11, RP9, DNASE1L2, ZKSCAN3, KLHL35, USP13, FNDC5, CCDC62, OR2B2, NDUFAB1, NR2C2AP, ISLR2, NICOL1, IGF2BP3, BOLA1, NDC80, ZWINT, HOXC6, SAAL1, COL6A6, ZMYND19, CATSPERT, PELI3, IRAK1, SKA1, H3C4, RPUSD2, EXO5, OR1J4, ECT2, CDC7, ALG1, LIPT2, C5orf46, CHEK1, WSB2, LRRCC1, MATN3, ALG8, LAMP5, DCLRE1B, CDKN2C, SPINK14
